Gene lists read by software from the paper's tables and supplementary files (Rummagene). Names were converted to human gene symbols, whatever the organism studied; row order is not kept.

Genes (778): ABCF1 ACLY ACP1 ACTB ACTL6A ACTN4 ADAR AGO2 AHCY AIMP1 AIMP2 AIP AKAP8L ALDOA ALYREF ANP32B APOBEC3C APOL2 ARGLU1 ARMC8 ASCC2 ASCC3 ATL3 ATOX1 ATP1A1 ATP5F1A ATP5F1B ATXN2L BAG2 BASP1 BCAP31 BCAS2 BCCIP BCL2L11 BOP1 BRIX1 BST2 BUB3 BYSL C11orf98 C19orf53 C1QBP C8orf33 CAD CALR CANX CAP1 CAPRIN1 CAPZA1 CAPZB CARS1 CASC3 CAVIN1 CBR1 CCDC124 CCDC59 CCDC86 CCT2 CCT3 CCT4 CCT5 CCT6A CCT7 CCT8 CD44 CDA CDC42 CDC5L CELF1 CFL1 CHD3 CHLSN CHMP1A CHORDC1 CKAP4 CLTA CLTB CLTC CMAS CMBL CMSS1 CNBP CNN2 COASY COLGALT1 COPA COPB2 COX17 COX4I1 CPS1 CPT1A CRKL CSDE1 CSE1L CSRP1 CSRP2 CSTB CTCF CTPS1 CTTN CUL2 DAP3 DARS1 DAZAP1 DDOST DDX1 DDX17 DDX18 DDX20 DDX21 DDX24 DDX27 DDX47 DDX5 DDX50 DDX52 DDX54 DDX55 DDX56 DDX6 DDX60 DEK DHX15 DHX29 DHX30 DHX36 DHX57 DHX58 DHX9 DIMT1 DKC1 DNAJA1 DNAJA2 DNAJC10 DNAJC9 DRG1 DSP DUT DYNC1H1 DYNC1I2 DYNC1LI1 EBNA1BP2 EEF1B2 EEF1D EEF1G EEF2 EFEMP1 EFTUD2 EIF2B1 EIF2B4 EIF2B5 EIF2S1 EIF2S2 EIF3A EIF3B EIF3D EIF3E EIF3F EIF3G EIF3H EIF3I EIF3K EIF3L EIF3M EIF4A3 EIF4E EIF4G1 EIF5B EIF6 ELAVL1 ELOB ELOC ENO1 EPRS1 ERAL1 ERH EWSR1 EXOSC1 EXOSC10 EXOSC2 EXOSC3 EXOSC4 EXOSC5 EXOSC6 EXOSC7 EXOSC8 EXOSC9 EZR FAM120A FAM120C FARSA FARSB FASN FAU FBL FBXO22 FGF2 FHL2 FLNA FLNB FMR1 FN3KRP FRG1 FTSJ3 FUBP3 FUS FXR1 FXR2 G3BP1 G3BP2 GANAB GAPDH GAR1 GART GCLM GCN1 GEMIN5 GID8 GMDS GMPS GNL2 GNL3 GOLGA4 GPATCH4 GRSF1 GRWD1 GSTM3 GTF2I GTF3C1 GTF3C2 GTF3C4 GTPBP4 H1-10 H1-2 H4C1 HADHA HADHB HAGH HAT1 HCFC1 HDAC2 HDAC6 HDGF HDLBP HELZ2 HERC5 HEXIM1 HINT1 HLA-A HLA-C HMGB3 HNRNPA0 HNRNPA2B1 HNRNPA3 HNRNPAB HNRNPC HNRNPD HNRNPDL HNRNPF HNRNPH1 HNRNPH2 HNRNPK HNRNPL HNRNPM HNRNPR HNRNPU HNRNPUL1 HP1BP3 HPRT1 HSD17B10 HSDL2 HSP90AA1 HSP90AB1 HSP90B1 HSPA2 HSPA4 HSPA4L HSPA5 HSPA8 HSPA9 HSPB1 HSPD1 HSPE1 HSPH1 HUWE1 IARS1 ICAM1 IFI16 IFIT1 IFIT2 IFIT3 IGF2BP1 IGF2BP2 IGF2BP3 ILF2 ILF3 IMP3 IMP4 IMPDH2 IPO5 IQGAP1 IREB2 ISG15 ISG20 KARS1 KHSRP KLHDC3 KPNA2 KPNA4 KPNB1 KRR1 KRT18 KTN1 LANCL1 LARP1 LARP4 LARS1 LDHA LDHB LGALS1 LGALS3BP LLPH LMNA LRPPRC LRRC59 LSM12 LSM14A LTV1 LYAR MAEA MAGED2 MAP4 MAT2A MATR3 MAZ MCM3 MCM5 MCMBP MDH1 MGMT MIF MKI67 MKLN1 MOV10 MPHOSPH10 MRPL12 MRPL47 MRPS15 MRPS16 MRPS18B MRPS2 MRPS22 MRPS23 MRPS25 MRPS26 MRPS27 MRPS28 MRPS34 MRPS5 MRPS7 MRPS9 MRTO4 MSI2 MSN MTDH MTHFD1 MTHFD1L MTREX MVP MYBBP1A MYCBP2 MYH9 MYL6 NACA NAP1L1 NAP1L4 NAT10 NCBP1 NCBP2 NFKB2 NHP2 NHSL3 NIFK NIP7 NKRF NMNAT1 NOB1 NOL7 NONO NOP16 NOP2 NOP56 NOP58 NPM1 NSA2 NSUN2 NSUN5 NTMT1 NUCLEOLIN NUDC NUDT16L1 NUFIP2 NUP153 NUP155 NUP188 NUP210 NUP214 NUP50 NUP54 NUP58 NUP62 NUP88 NUP93 NUP98 NXF1 OASL OGFR OGT OPA1 P4HA1 P4HA2 P4HB PA2G4 PABPC4 PABPN1 PAICS PAIP1 PAIP2 PAK1IP1 PALLD PARK7 PARP1 PARP2 PATZ1 PCBP1 PCMT1 PDCD2L PDCD6 PDIA3 PDIA6 PELO PES1 PFN1 PFN2 PGK1 PHAX PHF5A PHF6 PHGDH PIP5K1A PKM PLEC PLOD1 PNO1 PODXL POLR1E POLR1G POLR2E POLRMT POM121 POM121C POP1 PPA1 PPIA PPP2R1A PPP2R2A PPP6C PRDX1 PRDX2 PRDX3 PRDX4 PRDX6 PRKCSH PRKDC PRKRA PRMT1 PRMT5 PRPF19 PRPF3 PRPF4 PRPF8 PRRC2C PSMA1 PSMB4 PSMB5 PSMC1 PSMC2 PSMC3 PSMC4 PSMC5 PSMC6 PSMD1 PSMD11 PSMD12 PSMD13 PSMD14 PSMD2 PSMD3 PSMD4 PSMD6 PSMD7 PSMD8 PSME1 PSME2 PSME3 PTBP1 PTMA PTRH2 PUM2 PURA PURB PWP1 PYM1 RAB7A RACK1 RAE1 RALY RAN RANBP2 RANBP9 RANGAP1 RARS1 RBBP4 RBBP7 RBM14 RBM28 RBM3 RBM39 RBM42 RBM8A RBMS1 RBMS2 RBX1 RCC2 RCN1 RFC1 RFC2 RFC3 RFC4 RFC5 RPL10 RPL10A RPL11 RPL12 RPL13 RPL14 RPL15 RPL18 RPL18A RPL19 RPL21 RPL22 RPL23 RPL23A RPL24 RPL26 RPL26L1 RPL27 RPL27A RPL28 RPL29 RPL3 RPL30 RPL31 RPL32 RPL34 RPL35 RPL35A RPL36 RPL36AL RPL37 RPL37A RPL38 RPL4 RPL5 RPL6 RPL7 RPL7A RPL7L1 RPL8 RPL9 RPLP1 RPLP2 RPN1 RPN2 RPS11 RPS12 RPS13 RPS14 RPS15 RPS15A RPS16 RPS17 RPS18 RPS19 RPS2 RPS20 RPS21 RPS23 RPS24 RPS25 RPS27 RPS27L RPS28 RPS29 RPS3 RPS3A RPS4X RPS5 RPS6 RPS7 RPS8 RPS9 RPSA RRBP1 RREB1 RRM1 RRP12 RRP1B RSBN1 RSL1D1 RTCB RTN4 RTRAF RUVBL1 RUVBL2 S100A4 SART3 SEC13 SEPTIN7 SEPTIN9 SERBP1 SERPINB1 SERPINH1 SF3A1 SF3A3 SF3B1 SF3B2 SF3B3 SF3B6 SFPQ SGPL1 SH3GL1 SIAH1 SIRT5 SIRT6 SKIC2 SKIC3 SKIC8 SKP1 SLC3A2 SLC7A5 SLPI SLX9 SMARCA4 SMARCA5 SMC4 SMYD2 SNRNP200 SNRNP70 SNRPA SNRPA1 SNRPC SNRPD2 SNRPD3 SNRPF SNU13 SPATS2 SPATS2L SPOUT1 SPTAN1 SPTBN1 SQSTM1 SRP14 SRP19 SRP68 SRP72 SRP9 SRPK1 SRPK2 SRPRB SRSF1 SRSF2 SRSF3 SRSF5 SRSF6 SRSF7 SSB SSR4 STAT1 STAT3 STAU1 STAU2 STIP1 STRAP STRBP SUB1 SUPT16H SYNCRIP TARBP2 TBL2 TCOF1 TCP1 TFAM TFB1M TFRC TK1 TKT TMA16 TMPO TMX1 TNPO1 TOP1 TOP2A TPR TRA2A TRA2B TRIM25 TRIM28 TRIM56 TRMT1L TRMT2A TRMT6 TRMT61A TSLIG3A TSR1 TTC1 TUBA1C TUBA4A TUBB TUBB4B TUBB6 TUBB8 TUFM TUT4 TXN TXNDC5 TXNRD1 U2AF1 U2AF2 UBA1 UBAP2 UBAP2L UBE2L6 UBTF UPF1 UPF3B USP10 UTP23 VARS1 VCP VIM WBP11 WDR12 WDR26 WDR77 XPO1 XRCC5 XRCC6 XRN2 YBX1 YBX3 YPEL5 YTHDC2 YTHDF1 YTHDF2 YWHAB YWHAE YWHAG YWHAQ YWHAZ ZC3H8 ZC3HAV1 ZC3HAV1L ZCRB1 ZFR ZNF207 ZNF593
Column: 41467_2021_26498_MOESM7_ESM.xlsx-Peptide_inhibitor_competition-Gene_names
Caption: h. This revealed that the G3BP-binding peptide from the N protein decreased viral titer 3.**4**  Supplementary Data 4

Paper: PMC8605023 (part 2 of 2)
